Gene lists read by software from the paper's tables and supplementary files (Rummagene). Names were converted to human gene symbols, whatever the organism studied; row order is not kept.

Genes (9): SLC25A29, SLC38A9, SLC7A6, SLC25A15, SLC38A4, SLC7A14, SLC7A4, SLC66A1, SLC7A3
Column: main.nxml-Table_1-Human_transporter

Genes (16): SLC7A14, SLC6A14, SLC7A7, SLC7A2, SLC7A9, SLC25A15, SLC25A29, SLC38A4, SLC7A6, SLC3A2, SLC7A4, SLC3A1, SLC7A3, SLC66A1, SLC38A9, SLC7A1
Column: main.nxml-Table_1-Human_gene

Paper: PMC10839688
